Paper: PMC10146827
Source: Rummagene, which extracts columns of genes from supplementary tables. Genes are given as human symbols even where the study used another organism, and not in the table's order.

Column: jpm-13-00613.nxml--A_Induced_Repressed_or_No_Change_in_Gene_Expression_of_RPTEC_TERT1_Exposed_to_Glucose_at_P1_and_P3
Caption: genes tested were not altered by exposure to elevated glucose concentrations at passage 3 (**Table 1**)  A. Induced, Repressed or No Change in Gene Expression of RPTEC/TERT1 Exposed to Glucose at P1 and P3. B. Induced, Repressed or No Change in Gene Expression of HRTPT at P1 and P10 Exposed to Glucose. C. Induced, Repressed or No Change in Gene Expression of HREC24T at P1 and P7 Exposed to GlucoseGenesInducedAverage Significance (Fold Change at 16 mM)LDLRmTORRRAGCCLCN7NPC2LIPARRAGDSQSTM1LAMP1CTSAIGF2RLGMNMCOLN1NEU1eIF4EBP1RAPTORRICTORDEPTORFKBP2FKBP11TSC1MLST8RHEBB. Induced, Repressed or No Change in Gene Expression of HRTPT at P1 and P10 Exposed to GlucoseFNBP1HEXBC. Induced, Repressed or No Change in Gene Expression of HREC24T at P1 and P7 Exposed to Glucose
Genes (22): CLCN7, CTSA, DEPTOR, FKBP11, FKBP2, FNBP1, HEXB, IGF2R, LAMP1, LDLR, LGMN, LIPA, MCOLN1, MLST8, NEU1, NPC2, RHEB, RICTOR, RRAGC, RRAGD, SQSTM1, TSC1
